Gene lists read by software from the paper's tables and supplementary files (Rummagene). Names were converted to human gene symbols, whatever the organism studied; row order is not kept.

Genes (24): GRIK1, ROCK1, FDPS, XIAP, PARP1, MAPK1, PPARD, NR3C2, SRC, FGFR1, NR3C1, BRAF, WEE1, PLK1, NOS1, HDAC2, ACE, UTP25, THRB, AHCY, PPARG, ADRB1, PPARA, AKT1
Column: ci5c01432_si_001.pdf-0-Target_Name

Paper: PMC12421683
